Source: Rummagene, which extracts columns of genes from supplementary tables. Genes are given as human symbols even where the study used another organism, and not in the table's order.

Genes (1658): AACS ABCA1 ABCA6 ABCA8 ABCA9 ABCC9 ABCD3 ABHD17B ABI3BP ABL2 ABLIM1 ACACA ACAD11 ACAD8 ACADL ACADM ACADSB ACAT1 ACBD4 ACBD5 ACER3 ACKR4 ACLY ACO1 ACOX1 ACOX2 ACSL1 ACSM5 ACSS2 ACSS3 ACTA1 ACTG1 ACTN2 ACTN3 ACTN4 ACVR1C ACVR2A ACYP2 ADAM19 ADAMTS12 ADAMTS17 ADAMTS18 ADAMTS2 ADAMTS20 ADAMTS5 ADAMTS6 ADAMTS9 ADAMTSL1 ADAMTSL3 ADCY2 ADCY5 ADD1 ADD3 ADGRA3 ADGRB3 ADGRD1 ADGRL2 ADIPOQ ADIPOR2 ADK ADNP2 ADORA1 AFDN AFF3 AFF4 AFG1L AFG2A AGAP1 AGFG1 AGGF1 AGL AGMO AGPAT1 AGPS AGTR1 AHCYL2 AIG1 AIMP1 AKAP12 AKAP6 AKAP7 AKAP8L AKAP9 AKR1C8 AKT2 AKT3 ALDH16A1 ALDH1A1 ALDH1A3 ALDH1L2 ALDH7A1 ALDOA ALG9 AMBRA1 AMOT AMOTL1 AMPD1 ANAPC1 ANGPTL1 ANGPTL2 ANKRD10 ANKRD11 ANKRD23 ANKRD44 ANO5 ANO6 ANTXR1 ANTXR2 ANXA1 ANXA2 ANXA4 ANXA5 AOX1 AP3M1 AP4E1 AP4S1 APC APLP2 APOD APP APPBP2 APPL1 AQR ARFGEF2 ARFIP1 ARHGAP10 ARHGAP12 ARHGAP17 ARHGAP18 ARHGAP22 ARHGAP24 ARHGAP31 ARHGAP32 ARHGAP35 ARHGAP42 ARHGAP5 ARHGEF10 ARHGEF26 ARHGEF28 ARID1B ARIH1 ARIH2 ARK2N ARL13B ARL8B ARMC8 ARPP21 ASAP3 ASB4 ASB5 ASCC1 ASPH ASXL2 ATE1 ATF6 ATF7 ATF7IP ATG5 ATG7 ATL2 ATOSA ATP11C ATP1A2 ATP1B1 ATP2A1 ATP2B1 ATP2B4 ATP2C1 ATP6V1C1 ATP8A1 ATP9B ATRN ATRNL1 ATXN1 ATXN2 ATXN7L1 AUH AUTS2 AVL9 AXIN2 B4GALT1 B4GALT5 B4GALT6 BAZ1A BCAR3 BCAS3 BCKDHB BCL2 BCL2L13 BCL6 BICC1 BICD1 BICRAL BIRC6 BLTP1 BLTP3B BLVRA BMAL2 BMPER BMPR1A BMPR2 BNC2 BPTF BRWD1 BTAF1 BTBD9 C21orf91 CA10 CA3 CACNA2D1 CACNA2D3 CACUL1 CADM2 CALCRL CALD1 CALU CAMK1D CAMK2D CANX CAP2 CAPN3 CAPN8 CAPZA1 CARMIL1 CASK CASQ1 CAST CAT CAV1 CBFB CBLB CCAR1 CCDC191 CCDC69 CCDC80 CCDC88A CCDC91 CCNC CCNL1 CCNT1 CCNT2 CCSER1 CCSER2 CCT2 CD200 CD47 CDC42 CDH11 CDH13 CDH18 CDK12 CDK14 CDK19 CDK7 CDON CDS2 CEBPG CECR2 CELF1 CEP126 CEP350 CEP63 CEP85L CEPT1 CERS6 CERT1 CFLAR CHCHD3 CHD1L CHD2 CHD9 CHIC2 CHL1 CHMP4B CHP1 CHPT1 CHRDL1 CHSY3 CIDEA CKM CKMT2 CLASP1 CLCN3 CLIC4 CLIC5 CLIP1 CLMN CLMP CLOCK CMIP CMSS1 CMTM8 CMYA5 CNBP CNKSR2 CNOT10 CNOT4 CNTLN CNTN3 COBLL1 COL11A1 COL12A1 COL14A1 COL15A1 COL1A1 COL1A2 COL21A1 COL3A1 COL4A1 COL4A2 COL5A1 COL5A2 COL5A3 COL6A3 COL6A6 COL8A1 COLEC12 COP1 COPA COPG1 COQ3 COX5A COX6C COXFA4 CPEB2 CPEB3 CPEB4 CPED1 CPNE8 CREB3L2 CREB5 CRIM1 CRK CRLS1 CRPPA CRYBG3 CS CSAD CSDE1 CSNK1A1 CSNK1G1 CSPP1 CTDSPL CTIF CTNNA3 CTNNBL1 CUL1 CUL5 CUX1 CWF19L1 CXCL12 CYB5B CYBRD1 CYFIP1 CYP4V2 CYSTM1 DAAM1 DAB2 DACH1 DAG1 DAPK1 DBI DBT DCAF5 DCAF6 DCC DCLK1 DCN DCTN4 DDHD1 DDHD2 DDI2 DDR2 DDX5 DENND1A DENND2A DENND5B DEPTOR DERL1 DGAT2 DHRS3 DIAPH2 DIP2B DIP2C DIPK1A DIS3L2 DISP1 DKK2 DLAT DLC1 DLG1 DLG2 DMXL2 DNAAF9 DNAJB4 DNAJC10 DNAJC11 DNAJC13 DNAJC6 DNAJC7 DNM3 DOCK1 DOCK11 DOCK4 DOCK8 DOCK9 DOP1A DPF3 DPY19L1 DPY19L3 DPYSL3 DRC9 DSE DST DTNA DUSP1 DUSP10 DUSP4 DYNC1I1 DYRK1A DZIP1L EBF1 EBF2 EBF3 ECHDC1 ECHDC2 ECHS1 ECPAS EDA EEPD1 EFCAB7 EFEMP1 EFNA5 EGF EGFR EHBP1 EHD2 EIF1 EIF2A EIF3H EIF4A2 EIF4ENIF1 EIF4G2 EIF4G3 ELAPOR2 ELF1 ELL2 ELMO1 ELMOD3 ELOVL5 ELOVL6 ELOVL7 ELP4 EML1 EML4 EMP1 ENAH ENOX1 ENPP1 ENTPD1 EPB41 EPB41L3 EPB41L5 EPC1 EPHA3 EPHX2 EPS15 EPS15L1 EPS8 ERBB4 ERBIN ERC1 ESR1 ETFDH ETFRF1 ETV1 ETV6 EVI5 EWSR1 EXOC6B EXT1 EXTL3 EYA1 EYA4 F3 FABP3 FABP4 FAF1 FAH FAM114A1 FAM120C FAM133B FAM135A FAM13A FAM13C FAM171A1 FAM227B FAM241A FAM91A1 FAP FASN FAT1 FAT4 FBLN1 FBN1 FBXL17 FBXL20 FBXL5 FBXL7 FBXW11 FBXW7 FCHSD2 FER FERMT2 FGF2 FGF7 FGFR1 FGGY FHIT FHOD3 FIGN FILIP1 FILIP1L FKBP5 FMNL2 FMO2 FN1 FNBP1 FNBP4 FNDC3B FNIP1 FNIP2 FOCAD FOS FOXJ3 FOXN2 FOXN3 FOXO3 FOXP1 FOXP2 FRMD3 FRMD6 FST FSTL1 FTO FUBP1 FXR1 FYN GAB1 GAB2 GADL1 GALNT1 GALNT11 GALNT16 GALNT17 GALNTL5 GANC GAPDH GAREM1 GARRE1 GATAD2B GBE1 GFOD1 GGNBP2 GHR GHSR GJC1 GK5 GLCE GLG1 GLI2 GLI3 GLIS3 GLS GLYR1 GNA13 GNAI1 GNAQ GNB1 GOLGA5 GOLGB1 GOLIM4 GOSR1 GPAT4 GPATCH8 GPBP1L1 GPC3 GPC5 GPC6 GPCPD1 GPD2 GPHN GPI GPR176 GPR180 GRB10 GRIA4 GRID2 GRK3 GSK3B GSN GTF2F2 GTF2I GTF2IRD1 GTSF1 GULP1 GXYLT2 GYG2 GYS2 HACD2 HACL1 HADH HBP1 HCFC2 HDAC8 HDIP1 HDLBP HECTD1 HECTD4 HECW2 HEG1 HELZ HERC1 HERC2 HERC4 HIBADH HIF1A HIKESHI HIP1 HIPK2 HK1 HK2 HLCS HMBOX1 HMCN1 HMCN2 HNMT HNRNPDL HNRNPLL HNRNPM HOMER1 HOOK3 HOXA5 HOXA9 HPGD HPSE2 HSD17B12 HSD17B4 HSP90AA1 HSPA12A HSPB8 HSPD1 HSPG2 HSPH1 HYCC1 HYCC2 IARS1 IDE IDH1 IFNAR2 IFT52 IGF1 IGF1R IGFBP7 IKZF2 IKZF5 IL6R IL6ST ILRUN IMMP2L IMMT INO80 INPP4B INSR INTS2 IRS1 IRS2 ISM1 ITCH ITFG1 ITGA8 ITGBL1 ITIH5 ITPR1 ITPR2 ITSN1 JAG1 JAK1 JAK2 JAZF1 JPH1 KANK1 KAT6B KCMF1 KCNB1 KCNQ5 KCTD16 KCTD8 KDM1A KDM4C KHDC4 KIAA0319L KIAA0930 KIAA1217 KIAA1328 KIF13B KIF16B KIF1B KIF21A KIF5B KIFAP3 KLB KLF12 KLF6 KLF7 KLHL13 KLHL24 KLHL29 KLHL3 KLHL31 KLHL41 KMT2E KMT5A KPNA3 KTN1 L2HGDH LAMA4 LAMB1 LAMC1 LARP1B LARP4 LARP7 LARS1 LATS1 LCOR LCORL LDB2 LDHA LDLR LDLRAD3 LEPR LGALS12 LGR4 LHFPL3 LHFPL6 LHPP LIFR LIMCH1 LIN7A LIPA LIPE LMO7 LNPEP LNPK LONP2 LOX LOXL2 LPGAT1 LPIN1 LPL LPP LRBA LRCH3 LRFN5 LRIG3 LRMDA LRP12 LRP1B LRP6 LRRC7 LRRC8D LRRFIP2 LRRK1 LSS LUC7L2 LUM LVRN LYST MACF1 MACO1 MACROD2 MAGI1 MAGI3 MAGT1 MALT1 MAML2 MAN1A1 MAN1A2 MAN2A1 MAP1B MAP2K5 MAP3K1 MAP3K20 MAP3K5 MAP4 MAP4K3 MAP4K5 MAPK10 MAPK14 MAPK6 MAPK8 MAPK9 MAPKAPK5 MARCHF3 MARCHF7 MARK1 MARK2 MAST4 MBNL1 MBNL2 MCCC1 MCCC2 MCM10 MCTP2 MDFIC MDH1 MDN1 ME1 ME3 MECOM MED12L MED13 MED13L MED14 MEF2A MEF2C MEIOB MEIS2 MEMO1 MEOX2 MERTK MFAP5 MFSD8 MGAT4A MGAT5 MGLL MGP MGST1 MIB1 MICAL3 MICU1 MID1 MIGA1 MITF MKX MLIP MLLT10 MLLT3 MLXIPL MMD MME MMP16 MMUT MNAT1 MOB3B MPC2 MPDZ MPP7 MPZL1 MRAS MRC2 MRPL30 MRPS9 MRTFB MSI2 MSRA MSRB3 MSS51 MT-ATP6 MT-CO1 MT-CO2 MT-CO3 MT-CYB MT-ND1 MT-ND2 MT-ND3 MT-ND4 MTARC2 MTMR3 MTR MTSS1 MYBPC1 MYBPC2 MYCBP2 MYH1 MYH4 MYL1 MYL11 MYLK MYO10 MYO18B MYO1B MYO1E MYO6 MYO9B MYOF MYOM1 MYOM2 MYOT MYOZ1 MYPN NAA15 NAA25 NAA50 NAALADL2 NAB1 NALCN NAMPT NAV3 NCBP1 NCK1 NCKAP1 NCKAP5 NCOA1 NCOR2 NDFIP1 NDUFAF7 NDUFS1 NEB NECTIN3 NEGR1 NEK7 NEMF NEO1 NEXN NF1 NFAT5 NFATC3 NFIA NFIB NFIX NFYC NHSL1 NHSL2 NIBAN1 NID1 NID2 NIN NKAIN3 NLK NOTCH2 NOVA1 NOX4 NPAS2 NPAS3 NPEPPS NPSR1 NR3C2 NRAP NRG4 NRIP1 NRP1 NRXN1 NT5C2 NT5DC1 NTN1 NTRK2 NUAK1 NUDT3 NUFIP2 NUMB NUP205 NUSAP1 NVL OBSCN OCIAD1 ODAD4 ODR4 OGN OLA1 OPA1 OPCML OPHN1 OPTN OSBPL11 OSBPL1A OSBPL8 OSBPL9 OSTF1 OXCT1 OXR1 P3H2 P4HA1 PACSIN2 PAFAH1B1 PAG1 PAK2 PALLD PALMD PALS1 PAM PAN3 PANK3 PARD3 PARD3B PARG PARP8 PATJ PBRM1 PCBP2 PCCA PCDH7 PCDH9 PCF11 PCM1 PCMT1 PCNX1 PCOLCE2 PCSK5 PCSK6 PCYOX1 PCYT1A PDE1A PDE3A PDE3B PDE4B PDE4D PDE4DIP PDE7B PDE8A PDE8B PDGFC PDGFD PDGFRA PDHA1 PDHB PDHX PDLIM3 PDLIM5 PDLIM7 PDS5B PDSS2 PDZRN3 PEAK1 PEBP4 PELI1 PELI2 PEX11A PEX14 PEX3 PEX7 PFKFB1 PFKM PGM3 PGRMC2 PHACTR2 PHACTR4 PHC3 PHF14 PHF20 PHF20L1 PHF21A PHKA1 PHKB PHLDB2 PHLPP1 PHTF2 PI16 PI4K2B PIAS2 PICALM PID1 PIEZO2 PIGK PIK3C2A PIK3C2G PIK3CB PITPNA PITPNC1 PKD2 PKM PLAAT3 PLCB1 PLCB4 PLCE1 PLCL2 PLD1 PLEKHA5 PLEKHH2 PLGRKT PLIN1 PLOD2 PLPP1 PLPP3 PLPPR5 PLXDC1 PLXDC2 PNISR PNN PON2 PON3 POR PPA2 PPARA PPARD PPARG PPAT PPFIBP1 PPHLN1 PPM1B PPM1H PPM1K PPM1L PPP1R12A PPP1R13B PPP1R3A PPP1R3B PPP2R1B PPP2R2A PPP2R3A PPP2R5A PPP2R5C PPP2R5E PPP3CA PPP4R2 PPP6R2 PPTC7 PRDM2 PREP PREX2 PRICKLE1 PRICKLE2 PRKAA2 PRKAG2 PRKAR2A PRKAR2B PRKCE PRKD1 PRKD3 PRKG1 PRKN PRLR PROM1 PRPF39 PRR16 PRR5L PRRG1 PRRX1 PRTG PSAP PSAT1 PSD3 PSMA3 PSMB2 PSMC6 PSMD1 PSMD12 PSMD5 PSPC1 PSPH PTBP2 PTGER3 PTK2 PTP4A2 PTPN11 PTPN12 PTPN13 PTPN14 PTPN2 PTPN4 PTPN9 PTPRD PTPRG PTPRK PTPRM PUM3 PUS10 PUS7 PXK PXYLP1 PYGL PYGM QKI R3HDM1 RAB10 RAB11FIP2 RAB1A RAB30 RAB3GAP1 RAB5A RAB7A RABEP1 RABGAP1 RABGAP1L RAD51B RALGAPA2 RANBP6 RAP1A RAP1GDS1 RAPGEF2 RAPGEF4 RARS2 RASA1 RASA2 RASAL2 RASSF3 RASSF8 RBFOX1 RBFOX2 RBL2 RBM15 RBM39 RBM47 RBM5 RBM6 RBMS1 RBMS3 RBPJ RBPMS RCAN2 RCOR3 REEP3 RETSAT REV3L RFFL RFTN1 RFX2 RFX7 RGCC RGL1 RGMA RGS6 RHEB RHOA RHOBTB1 RHOJ RHOQ RIC8B RICTOR RIN3 RIOK3 RIPOR3 RLF RNF10 RNF125 RNF13 RNF130 RNF150 RNF180 RNF19A RNF19B RNF217 RNF4 RNLS RNMT ROBO1 ROBO2 ROCK2 ROR1 RORA RPGRIP1L RPL34 RPLP1 RPS29 RPS6KA3 RPS6KA5 RPS6KB1 RPTOR RRBP1 RSPRY1 RSU1 RTN4 RTRAF RUNDC3B RUNX1T1 RYBP RYR1 RYR2 SAMD4A SAMHD1 SAR1B SASH1 SAT1 SCAF4 SCAF8 SCARB1 SCD SCFD2 SCPEP1 SCYL2 SDC2 SDCCAG8 SDHB SDHC SEC24D SEC31A SEMA3C SEMA3D SEMA5A SEMA6A SENP6 SEPTIN7 SERPINH1 SESN1 SESN3 SESTD1 SETBP1 SETD2 SETD5 SETD7 SFT2D1 SFXN5 SGCD SGCE SGIP1 SGK2 SGK3 SH3BP5 SH3GLB1 SH3KBP1 SH3PXD2A SHPRH SIK2 SIN3A SIPA1L3 SLAIN2 SLC12A2 SLC16A10 SLC16A7 SLC1A3 SLC1A5 SLC20A1 SLC22A3 SLC23A2 SLC24A3 SLC25A12 SLC25A13 SLC25A16 SLC25A17 SLC25A21 SLC25A26 SLC25A36 SLC25A4 SLC25A40 SLC30A5 SLC30A9 SLC33A1 SLC35A3 SLC36A2 SLC39A11 SLC3A1 SLC40A1 SLC44A1 SLC7A2 SLC8A1 SLC9A4 SLC9A9 SLIT2 SLIT3 SLMAP SLN SLTM SMAD2 SMG1 SMIM14 SMURF2 SMYD3 SND1 SNRK SNRNP70 SNTB1 SNTB2 SNX10 SNX13 SNX2 SNX24 SNX6 SNX7 SNX9 SOBP SOCS5 SON SORBS1 SORL1 SOX5 SOX6 SP3 SPARC SPARCL1 SPART SPATS2L SPECC1L SPIRE1 SPOP SPPL3 SPRED1 SPRED2 SPRY1 SPTBN1 SREK1 SRGAP1 SRPK2 SRSF11 SSBP2 SSH2 SSX2IP ST3GAL3 ST7 STAU1 STAU2 STK38 STK38L STK39 STON2 STRBP STX8 STXBP6 SUCLG1 SUFU SUGCT SULF1 SUZ12 SVEP1 SVIL SYNCRIP SYNE2 SYNJ1 SYPL1 TACC2 TAF15 TAF1D TAF2 TANC1 TANC2 TAOK1 TARBP1 TARDBP TAX1BP1 TBC1D15 TBC1D20 TBC1D4 TBC1D8 TBL1XR1 TBL2 TCF12 TCF4 TCF7L2 TCP11 TCTN2 TDRD3 TDRD7 TEAD1 TEFM TENM1 TENM3 TENM4 TET1 TFCP2 TFDP2 TFPI TFPI2 TGFB2 TGFBR2 TGFBR3 THBS1 THOC1 THOC2 THRB THRSP THSD7B TIA1 TIMMDC1 TIMP3 TINAGL1 TKT TLE4 TLK1 TLN2 TMCC1 TMEFF2 TMEM120B TMEM131 TMEM135 TMEM164 TMEM182 TMEM245 TMEM266 TMEM50B TMEM68 TMTC1 TMTC2 TMTC4 TNFAIP8 TNIK TNNC2 TNNI2 TNNT3 TNPO1 TNPO3 TNRC6A TNS1 TNS3 TNXB TOMM70 TOR1AIP1 TP63 TPK1 TPM1 TRA2A TRABD2B TRAK1 TRARG1 TRDN TRERF1 TRIM13 TRIM24 TRIO TRIP12 TRIT1 TRMT11 TRMT1L TRPS1 TSC22D2 TSHR TSHZ1 TSPAN12 TTBK2 TTC14 TTC17 TTC27 TTC28 TTC7B TTLL11 TTLL3 TTLL5 TTPA TUT4 TXLNB TXNIP TXNL1 TXNRD1 UACA UAP1 UBAP1 UBAP2 UBASH3B UBE2E2 UBE2E3 UBE2G1 UBE2H UBE2W UBE3A UBE3C UBE4B UBR3 UBR4 UBR5 UGDH UIMC1 ULK2 UMAD1 UQCC1 UQCRC2 USF3 USP10 USP20 USP25 USP3 USP33 USP40 USP47 USP53 UST UTP20 UTRN UVRAG VCAN VCL VEGFC VEZT VIM VIPR2 VIRMA VIT VKORC1L1 VMP1 VPS13A VPS13B VPS37A VPS39 VPS53 VPS54 VTI1A VWA8 WAPL WASF3 WASHC4 WASHC5 WBP1L WDFY2 WDFY3 WDR17 WDR26 WDR36 WDR43 WDR7 WDR70 WNK1 WNT5B WSB1 WWP1 XIRP2 XKR6 XPO1 XPOT XPR1 XYLT1 YAF2 YAP1 YBX3 YTHDC2 YTHDF3 YWHAE ZBTB16 ZBTB38 ZBTB44 ZC3H13 ZC3H14 ZC3H7A ZCCHC14 ZCCHC2 ZEB1 ZFAND1 ZFAND3 ZFAND6 ZFC3H1 ZFHX4 ZFP2 ZFP36L1 ZFP36L2 ZFP91 ZFPM2 ZFYVE16 ZFYVE26 ZHX2 ZMIZ1 ZMYM2 ZMYND8 ZNF148 ZNF16 ZNF280D ZNF326 ZNF385D ZNF395 ZNF423 ZNF462 ZNF507 ZNF521 ZNF609 ZNF638 ZNF704 ZNF827 ZNRF1 ZNRF2 ZRANB2 ZSWIM2 ZZEF1 ZZZ3
Column: 12864_2025_12251_MOESM2_ESM.xlsx-Table_S6-Unnamed_7

Genes (82): ACLY ACOT13 ACSL1 ACSM5 ACTB ACTG1 ADAMTS18 ALDH16A1 ALDH1L2 AMPD1 ARG2 ARHGAP18 ATF6 BMPER CACNA2D3 CMSS1 COL15A1 CPXM2 CREB1 DAB1 DACH1 DAPK1 DDX5 DLG2 ELOVL6 ENPP1 FBXL7 FILIP1L FKBP5 FRAS1 GAB2 GADL1 GALNT16 GPC5 GPC6 GRB10 GRID2 HEATR5B HERC4 HS3ST5 HSP90AA1 HSPA8 HSPH1 IARS1 IFI44L LCORL LRP1B LUM MCTP2 ME1 MRC2 MSRB3 MTUS1 MYBPC1 MYL1 NRG2 OPHN1 PANK3 PCDH9 PDE4DIP PDLIM3 PHF14 PLPP3 PPP1R3B PRKG1 PSAT1 RAP1GDS1 RHOBTB3 RYR2 SEL1L SLC16A7 SNX7 SSBP2 TASOR THRSP TNXB TRIM10 TRPS1 TTLL7 TTPA XPOT ZBTB16
Column: 12864_2025_12251_MOESM2_ESM.xlsx-Table_S10-Unnamed_7

Genes (1888): AAK1 ABCA1 ABCC1 ABCC9 ABHD17C ABI1 ABI3BP ABLIM1 ABLIM3 ABTB3 ACADM ACAP2 ACSL1 ACTA1 ACTA2 ACTB ACTG1 ACTN2 ACTN3 ACTN4 ACTR10 ACTR2 ACTR3 ACVR2A ACYP2 ADAM10 ADAMTS12 ADAMTS3 ADAMTS9 ADARB1 ADCY2 ADD1 ADD3 ADGRF5 ADGRG1 ADGRG6 ADGRL2 ADGRL4 ADK AEBP2 AFDN AFF1 AFF3 AFF4 AFG2A AGAP1 AGBL1 AGL AGO3 AGTR1 AHR AIG1 AK5 AKAP12 AKAP6 AKAP7 AKAP9 AKT3 ALCAM ALDH16A1 ALDH1L2 ALDOA AMOT AMPD1 ANGPT1 ANKH ANKHD1 ANKRD11 ANKRD13C ANKRD17 ANKRD23 ANKRD28 ANKRD55 ANKS1A ANO5 ANP32B ANTXR1 ANXA1 ANXA2 ANXA5 AP1S2 AP3B1 APBB2 APC APLP2 APOBEC2 APOD APP APPL1 AQP1 ARAP3 ARB2A ARF1 ARF4 ARFGEF1 ARGLU1 ARHGAP10 ARHGAP17 ARHGAP18 ARHGAP24 ARHGAP28 ARHGAP29 ARHGAP31 ARHGAP42 ARHGAP5 ARHGEF3 ARHGEF6 ARID4A ARID4B ARID5B ARIH1 ARL15 ARL5A ARMCX3 ARPC2 ARPC5 ARPP21 ARRB1 ASAP1 ASAP2 ASB5 ASCC3 ASPH ASPN ATAD2B ATF2 ATF6 ATF7 ATF7IP ATG7 ATL2 ATOSA ATP11B ATP11C ATP1A2 ATP1B1 ATP2A1 ATP2A2 ATP2B1 ATP2C1 ATP5F1A ATP5MG ATP5PO ATP8A1 ATP8B1 ATP9B ATRN ATRNL1 ATRX ATXN1 ATXN2 ATXN7 ATXN7L1 AUH AUTS2 B2M B4GALT5 BABAM2 BAZ2B BBS9 BCAS3 BCKDHB BCLAF1 BCR BICRAL BIRC3 BIRC6 BLTP1 BMP5 BMPR1A BMPR2 BNC2 BNIP2 BOD1L1 BRAF BRWD1 BTAF1 BTBD1 BTBD7 BTBD9 BTF3 BTNL9 BTRC BZW1 C21orf91 C2CD5 C3orf70 C5orf24 C6orf62 CA3 CACNA2D1 CACNB2 CADPS2 CALCOCO2 CALCRL CALD1 CALHM5 CALM1 CALM2 CALR CAMK1D CAMK2D CAMK2G CAMK2N1 CAMKMT CANX CAP2 CAPN3 CAPRIN1 CAPZA2 CARMIL1 CASP8 CASQ1 CAST CAT CAV1 CAV2 CAVIN2 CBLB CBX1 CBX3 CCAR1 CCDC141 CCDC186 CCDC3 CCDC68 CCDC85A CCDC88A CCDC91 CCDC93 CCN2 CCNG2 CCNI CCNY CCPG1 CCSER1 CCSER2 CD164 CD2AP CD34 CD47 CD74 CD81 CD9 CD93 CDC14A CDC27 CDC40 CDC42BPA CDC50A CDC5L CDH13 CDH5 CDK14 CDK17 CDK19 CDK6 CDKAL1 CDKL1 CDS2 CELSR1 CENPC CEP290 CEP68 CEP85L CERT1 CFAP54 CFLAR CGGBP1 CHCHD3 CHD1 CHD2 CHD4 CHD7 CHD9 CHIC2 CHP2 CHST9 CHSY3 CKM CKMT2 CLASP1 CLASP2 CLDND1 CLEC14A CLEC1B CLEC3B CLIC2 CLIC4 CLIC5 CLIP1 CLK4 CLOCK CLSTN2 CLTC CMIP CMSS1 CMTM8 CMYA5 CNBP CNKSR3 CNNM2 CNOT2 CNOT4 CNOT6L CNTLN COBLL1 COL15A1 COL3A1 COL4A1 COL4A2 COL5A2 COL6A3 COLGALT2 COMMD10 COPB1 COPB2 COPS2 CORO1C COX17 COX5A COX6C COX7B COX7C COXFA4 CPD CPEB3 CPEB4 CPED1 CPM CPNE3 CPNE8 CREBRF CRIM1 CRK CRTC3 CRYBG3 CSDE1 CSNK1A1 CSNK1G1 CST3 CTDSPL CTDSPL2 CTIF CTNNA1 CTNNA3 CTNNB1 CTNND1 CTSC CTSS CUL3 CUL5 CUX1 CWF19L2 CXCL12 CYFIP1 CYRIA CYSLTR2 CYTH3 CYYR1 DAAM1 DAAM2 DAB2 DACH1 DACH2 DAG1 DAGLB DAPK1 DARS1 DAZAP2 DCAF10 DCAF6 DCAF7 DCBLD2 DCC DCLK2 DCP2 DDX3X DDX5 DDX6 DENND1A DENND4A DENND5A DENND5B DEPTOR DGKB DGKH DHRS3 DHX9 DIAPH2 DIP2B DIP2C DIPK1A DISC1 DISP1 DLC1 DLEC1 DLG1 DLG2 DLGAP1 DNAH11 DNAJB14 DNAJB4 DNAJC1 DNAJC10 DNM3 DNMBP DOCK1 DOCK10 DOCK4 DOCK5 DOCK7 DOCK8 DOCK9 DPF3 DPYD DPYSL2 DPYSL3 DST DTNA DUSP1 DYM DYNC1I2 DYNC1LI2 DYRK1A DYSF EBF1 EBF2 ECM2 ECPAS EDA EDNRA EDNRB EEA1 EEF1B2 EEF2 EEIG2 EEPD1 EFCAB7 EFNA5 EFNB2 EFR3A EGF EGFLAM EGLN1 EHBP1 EHD2 EIF1 EIF1AX EIF1B EIF2AK2 EIF3A EIF3E EIF3H EIF3M EIF4A2 EIF4EBP2 EIF4G2 EIF4G3 EIF4H EIF5 EIF5B ELAPOR2 ELK3 ELMO1 ELOVL6 ELOVL7 ELP4 EML1 EML4 EMP1 ENG ENO3 ENOX1 ENPEP ENPP1 EP300 EPAS1 EPB41 EPB41L2 EPB41L4A EPC1 EPHA4 EPS15 EPS8 ERAP1 ERBB4 ERBIN ERC1 ERG ERP44 ESAM ESD ESYT2 ETFA ETS1 ETS2 ETV6 EVI5 EXOC5 EXOC6 EXOC6B EXT1 EYA3 EYA4 F8 FABP4 FABP5 FAF1 FAM120A FAM13B FAM13C FAM168A FAM171A1 FAM222B FAM241A FAM3C FAR1 FAR2 FARP1 FAT1 FAT4 FBN1 FBXL17 FBXL20 FBXL3 FBXL7 FBXO11 FBXO32 FBXO40 FBXW7 FCGRT FCHO2 FCHSD2 FER FERMT2 FGD4 FGD6 FGF12 FHIP1A FHL5 FHOD3 FIGN FILIP1 FILIP1L FKBP5 FLI1 FLNB FLNC FLRT2 FLT1 FLT4 FMNL2 FMO1 FMO2 FN1 FNBP1 FNBP1L FNDC3A FNIP1 FNIP2 FOS FOXJ3 FOXN2 FOXN3 FOXO1 FOXO3 FOXP1 FRAS1 FRMD3 FRMD4A FRMD4B FRS2 FRYL FSTL1 FTO FUBP1 FXR1 FZD6 G3BP1 G3BP2 GAB1 GAB2 GADL1 GALNT1 GALNT18 GANC GAPDH GAPVD1 GAREM1 GARRE1 GAS7 GASK1B GATAD2B GBE1 GBF1 GBP1 GCC2 GFOD1 GFOD2 GGNBP2 GHR GHSR GINM1 GIT2 GJA1 GJC1 GK5 GLG1 GLI3 GLIS3 GLS GNAI1 GNAI2 GNAQ GNB1 GNB4 GNG11 GNG12 GNG5 GOLGB1 GOLIM4 GOLM2 GPATCH2 GPATCH8 GPD2 GPHN GPI GRB10 GRK3 GRK5 GRM7 GSK3B GSPT1 GTF2E2 GTF2I GTSF1 GUCY1A1 GUCY1A2 GUCY1B1 GULP1 H3-3A H3-3B HBP1 HDAC9 HDGFL3 HECA HECTD1 HECTD4 HECW2 HEG1 HELZ HERC1 HERC4 HERC6 HES1 HGF HIF1A HIP1 HIPK1 HIPK2 HIPK3 HLA-DRA HLTF HMBOX1 HMCN1 HMGN3 HNRNPD HNRNPDL HNRNPH3 HNRNPK HNRNPLL HNRNPM HNRNPR HNRNPU HOMER1 HOOK3 HP1BP3 HS3ST1 HS3ST5 HSP90AA1 HSP90AB1 HSP90B1 HSPA8 HSPB1 HSPB8 HUWE1 HYCC1 HYCC2 IARS1 ICA1 ID1 ID3 IDE IFI6 IFIH1 IFIT1 IFNAR1 IFNAR2 IFNGR1 IGF1 IGF1R IGFBP7 IGSF3 IKZF2 IL13RA1 IL1R1 IL1RAPL1 IL33 IL6ST IL7 IMMP2L IMMT INO80 INPP4B INSR INTS6L IP6K1 IPO11 IQGAP1 IRAG1 IRF2 IRF2BP2 IRS1 IST1 ITCH ITFG1 ITGA1 ITGA6 ITGA8 ITGA9 ITGB1 ITGB1BP1 ITGB6 ITGB8 ITIH5 ITM2A ITM2B ITPR1 ITPR2 ITSN1 JAG1 JAK1 JAK2 JAM2 JARID2 JCAD JMJD1C JPH1 KANSL1 KANSL1L KAT6B KCMF1 KCNAB1 KCNMA1 KCNQ5 KCTD12 KDM4C KDM6A KDM7A KDR KHDC4 KHDRBS1 KIAA1217 KIDINS220 KIF13A KIF13B KIF1B KIF2A KIF3A KIF5B KITLG KLF12 KLF2 KLF3 KLF6 KLF7 KLF9 KLHDC2 KLHL2 KLHL20 KLHL23 KLHL24 KLHL28 KLHL29 KLHL3 KLHL31 KLHL4 KLHL41 KMT2A KMT2C KMT2E KPNA1 KPNA3 KPNA4 KPNB1 KRAS KSR1 KTN1 LAMA4 LAMB1 LAMP2 LAPTM4A LARGE1 LARP4 LARP7 LCORL LDB2 LDHA LDLRAD3 LEPROT LHFPL6 LIFR LIMA1 LIMCH1 LIN7C LMBR1 LMO7 LNPK LNX1 LONP2 LPAR6 LPCAT2 LPL LPP LRBA LRCH1 LRIG2 LRMDA LRP6 LRRC1 LRRC2 LRRC36 LRRC8C LRRFIP2 LRRK2 LSM14A LTBP1 LTBP4 LUC7L2 LUC7L3 LXN LYN LYPD6 LYPLA1 LYST MACROD2 MAF MAGI1 MAGI2 MAGI3 MAGT1 MALT1 MAML2 MAML3 MAN1A1 MAN2A1 MAP1B MAP1LC3B MAP2 MAP3K1 MAP3K2 MAP3K20 MAP3K5 MAP4 MAP4K3 MAPK6 MAPKAP1 MAPT MARCHF3 MARCHF6 MARCKS MARK1 MARK3 MAT2A MAT2B MATR3 MBNL1 MBNL2 MCC MCCC1 MCL1 MCTP2 MDFIC ME1 MECOM MED13 MED13L MEF2A MEF2C MEIS2 MEMO1 MEOX2 METTL24 MFAP1 MFGE8 MGAT4A MGAT5 MGLL MIA3 MIB1 MICAL3 MICU1 MICU2 MICU3 MIER1 MIF MINDY2 MIPOL1 MITF MKLN1 MLF1 MLIP MLLT10 MLLT3 MMD MMP16 MMRN1 MMRN2 MNAT1 MOB1A MOB3B MOSMO MOSPD2 MPDZ MPP7 MPPED2 MRC1 MRTFB MSH4 MSI2 MSN MSRA MSRB3 MSS51 MT-ATP6 MT-CO1 MT-CO2 MT-CO3 MT-CYB MT-ND1 MT-ND2 MT-ND3 MT-ND4 MT-ND4L MT-ND5 MT-ND6 MTDH MTMR2 MTMR3 MTREX MTSS1 MYBPC1 MYBPC2 MYCT1 MYH1 MYH11 MYH4 MYH7 MYH9 MYL1 MYL11 MYL12A MYL6 MYLK MYO10 MYO18B MYO1B MYO1D MYO1E MYO5A MYO6 MYOCD MYOF MYOM1 MYOM2 MYOT MYOZ1 MYPN MYRIP MYSM1 MYZAP N4BP1 NAA50 NAB1 NAMPT NAP1L1 NARS1 NBEA NBEAL1 NCALD NCK1 NCKAP1 NCKAP5 NCOA1 NCOA2 NCOA3 NCOA7 NDFIP2 NDUFB5 NDUFS4 NEB NEBL NEDD4 NEK1 NEK4 NEMF NEO1 NES NET1 NEXN NF1 NFAT5 NFATC3 NFE2L2 NFIA NFKBIA NIBAN1 NID1 NID2 NIN NIPAL2 NLK NLRC5 NME2 NNT NOP10 NOSTRIN NOTCH3 NOTCH4 NOX4 NPEPPS NPR1 NPTN NR2F2 NR3C2 NRAP NRDC NREP NRF1 NRIP1 NRP1 NRP2 NSD1 NSD3 NSRP1 NTMT2 NTN1 NTN4 NUCKS1 NUCLEOLIN NUDT3 NUFIP2 NUMB NUSAP1 NXN OAZ1 OBSCN OCLN OGA OGT OPHN1 OSBPL10 OSBPL11 OSBPL1A OSBPL3 OSBPL6 OSBPL9 OSTF1 OXCT1 OXR1 P3H2 PABPC1 PACSIN2 PAFAH1B1 PAG1 PAIP2 PAK2 PALLD PALM2AKAP2 PALMD PAM PAPOLA PAPPA PARD3 PARD3B PARD6G PARP14 PARP8 PARVA PATJ PAWR PBRM1 PBX3 PCBP2 PCCA PCDH17 PCF11 PCGF3 PCMT1 PCMTD1 PCNP PDCD6IP PDE1A PDE1C PDE3A PDE3B PDE4B PDE4D PDE4DIP PDE5A PDE7B PDE8A PDGFC PDGFRB PDIA3 PDLIM1 PDLIM3 PDLIM5 PDLIM7 PDZRN3 PEAK1 PEAR1 PEBP4 PECAM1 PELI1 PELI2 PFKFB1 PFKM PGAP1 PGM5 PHACTR2 PHACTR4 PHC3 PHF14 PHF20L1 PHF21A PHIP PHKA1 PHKB PHLDB2 PHTF2 PIAS1 PICALM PID1 PIEZO2 PIK3AP1 PIK3C2A PIK3CB PIK3R1 PIK3R3 PIP4K2A PITPNB PITPNC1 PKHD1L1 PKIB PKM PKN2 PKP4 PLCB1 PLCB4 PLCE1 PLCL2 PLEKHA2 PLEKHA5 PLEKHA7 PLEKHG1 PLK2 PLOD2 PLPP1 PLPP3 PLS3 PLSCR1 PLSCR4 PLXDC2 PNISR PNN PNRC1 PNRC2 PPA1 PPARG PPFIBP1 PPIP5K2 PPM1A PPM1B PPM1H PPM1L PPP1CB PPP1CC PPP1R12A PPP1R12B PPP1R13B PPP1R16B PPP1R3A PPP1R3B PPP1R9A PPP2CA PPP2CB PPP2R2A PPP2R3A PPP2R5A PPP2R5E PPP3CA PPP3CB PPP4R2 PPP4R3B PPP6R3 PPTC7 PRCP PREPL PREX2 PRICKLE2 PRKAA2 PRKACB PRKAG2 PRKAG3 PRKAR1A PRKAR2B PRKCA PRKCB PRKCE PRKCH PRKD1 PRKG1 PRKN PROS1 PROX1 PRPF18 PRPF39 PRPF40A PRR13 PRRC2B PRRC2C PRXL2A PSAP PSD3 PSEN1 PSIP1 PSMB2 PSMC6 PSMD1 PSME4 PTBP1 PTBP2 PTBP3 PTGDR PTGES3 PTK2 PTMA PTP4A2 PTPN11 PTPN12 PTPN14 PTPN3 PTPN4 PTPRB PTPRD PTPRE PTPRG PTPRK PTPRM PTPRR PTPRT PTS PTTG1IP PUM1 PUM2 PYGM QKI QSER1 R3HDM1 R3HDM2 RAB11A RAB18 RAB1A RAB2A RAB5A RABEP1 RABGAP1 RAC1 RACK1 RAD21 RAD23B RAD50 RAD51B RAF1 RAI14 RALB RALBP1 RALGAPA1 RALGAPA2 RALGPS2 RAMP2 RANBP17 RAP1A RAP1B RAPGEF1 RAPGEF2 RAPGEF4 RAPGEF6 RARB RASA1 RASAL2 RASGRF2 RASGRP3 RASIP1 RASSF3 RASSF8 RB1 RB1CC1 RBBP6 RBFOX1 RBFOX2 RBM27 RBM3 RBM41 RBM5 RBM6 RBMS1 RBMS2 RBMS3 RBMX RBPMS RBX1 RC3H1 RCAN2 RCN2 RCOR3 RCSD1 RDX REEP1 REEP3 REEP5 RELCH RELN RERG RERGL RESF1 REV3L RFLNB RFTN1 RFTN2 RFX7 RGCC RGL1 RGMB RGS5 RGS6 RHOA RHOB RHOBTB1 RHOJ RICTOR RNASE4 RNF11 RNF125 RNF130 RNF150 RNF169 RNF180 RNF19A RNF2 RNF216 RNF38 ROBO2 ROCK1 ROCK2 ROR1 RORA RPGRIP1L RPL10 RPL11 RPL14 RPL15 RPL18 RPL22 RPL23 RPL23A RPL24 RPL26 RPL27 RPL27A RPL28 RPL29 RPL32 RPL34 RPL35 RPL35A RPL36 RPL37 RPL37A RPL38 RPL39 RPL4 RPL5 RPL6 RPL7 RPLP0 RPLP1 RPLP2 RPN2 RPRD2 RPS10 RPS11 RPS12 RPS13 RPS14 RPS15 RPS16 RPS17 RPS18 RPS19 RPS20 RPS21 RPS23 RPS24 RPS26 RPS27 RPS27A RPS28 RPS29 RPS3 RPS3A RPS4X RPS5 RPS6 RPS6KA3 RPS6KC1 RPS7 RPS8 RPS9 RPSA RSBN1L RSRC2 RSU1 RTN4 RUFY3 RUNX1T1 RYR1 RYR2 S100A10 S100A11 S1PR1 SAMD4A SAMD8 SAMD9 SAR1B SASH1 SAT1 SBF2 SCAF8 SCAPER SCARB2 SCFD2 SCHIP1 SCN3A SCPEP1 SDCBP SEC31A SEC61G SEC62 SEC63 SECISBP2L SEL1L SELENOT SEMA3C SEMA3D SEMA5A SEMA6A SEMA6D SENP7 SEPTIN10 SEPTIN11 SEPTIN7 SERBP1 SERF2 SERINC1 SERINC3 SERINC5 SESN1 SESN3 SESTD1 SETBP1 SETD7 SETX SFPQ SFXN5 SGCD SGIP1 SH3BGRL2 SH3BGRL3 SH3D19 SH3GLB1 SHE SHOC2 SIK3 SIPA1L3 SKAP2 SKIL SLC12A2 SLC16A10 SLC16A14 SLC25A12 SLC25A21 SLC25A24 SLC25A3 SLC25A4 SLC38A2 SLC3A1 SLC44A1 SLC4A4 SLC4A7 SLC71A1 SLC7A2 SLC8A1 SLC9A9 SLCO3A1 SLIT3 SLK SLMAP SLN SLPI SLTM SLU7 SMAD1 SMAD5 SMAP1 SMARCA5 SMC1A SMC3 SMC6 SMCHD1 SMG1 SMURF1 SMURF2 SMYD3 SNAP23 SNED1 SNRK SNTB1 SNTB2 SNX2 SNX3 SNX9 SOBP SOCS5 SON SORBS1 SORBS2 SOS1 SOX5 SOX6 SOX7 SP3 SPAG9 SPARC SPARCL1 SPATS2 SPCS2 SPECC1L SPIN1 SPOCK2 SPPL2A SPRED1 SPRY1 SPTAN1 SPTBN1 SREK1IP1 SRGAP3 SRPK2 SRSF10 SRSF11 SRSF3 SRSF4 SRSF5 SSB SSBP2 SSH1 SSH2 ST13 ST3GAL5 ST3GAL6 ST6GALNAC3 ST7 ST8SIA4 STAC STAG2 STAT1 STAT3 STAT5B STAU1 STAU2 STK3 STOM STON2 STOX2 STRADB STRBP STRN3 STX12 STXBP5 STXBP6 SUB1 SUCLG2 SUFU SUGCT SUMO2 SUPT20H SVIL SWAP70 SYAP1 SYBU SYNCRIP SYNE2 SYNPO2 SYNPR SYPL1 SYTL2 TAB2 TACC2 TAF15 TAF1D TAGLN TANC1 TANC2 TANK TARDBP TAX1BP1 TBC1D1 TBC1D15 TBC1D23 TBC1D4 TBC1D5 TBX3 TC2N TCEA1 TCERG1 TCF12 TCF4 TCF7L2 TDRD3 TEAD1 TEK TENM3 TENT4B TEX9 TFDP2 TFPI TFPI2 TGFB2 TGFBR2 TGFBR3 TGM2 THBS4 THOC1 THOC2 THRAP3 THRB THSD4 THSD7A TIA1 TIAL1 TIMP3 TIPE3 TJP1 TJP2 TLE1 TLE4 TLK1 TLK2 TLL1 TLN2 TM4SF1 TM9SF2 TM9SF3 TMBIM6 TMCC1 TMCO1 TMED10 TMED5 TMED7 TMEFF2 TMEM106B TMEM131 TMEM135 TMEM182 TMEM245 TMEM38A TMEM38B TMEM47 TMEM50A TMEM59 TMEM65 TMEM68 TMEM87A TMF1 TMOD3 TMSB10 TMSB4X TMTC1 TMTC2 TNFRSF11A TNFRSF21 TNIK TNIP3 TNKS TNKS2 TNNC2 TNNI2 TNNT3 TNPO1 TNRC6A TNRC6B TNS1 TOP2B TOR1AIP1 TP53INP1 TP63 TPD52 TPK1 TPM1 TPM2 TPR TPT1 TRA2A TRA2B TRAM1 TRAPPC8 TRDN TRIM24 TRIM33 TRIP12 TRMT1L TRPC1 TRPC6 TRPM7 TRPS1 TSEN2 TSNAX TSPAN13 TSPAN14 TSPAN18 TSPAN3 TSPAN5 TTBK2 TTC14 TTC28 TTC7B TTLL11 TTLL3 TTLL7 TUBA1B TUBB TUT4 TXLNB TXNIP TXNL1 U2SURP UACA UBA52 UBAP2 UBB UBC UBE2B UBE2D1 UBE2D2 UBE2D3 UBE2E2 UBE2G1 UBE2H UBE2R2 UBE3A UBE4A UBP1 UBR1 UBR3 UBR5 UGP2 ULK2 UNC13B UPF2 UQCC1 UQCRC2 USP14 USP15 USP24 USP25 USP28 USP3 USP31 USP47 USP53 USP8 USP9Y UTRN UVRAG VAPA VCL VEZF1 VEZT VGLL4 VIM VMP1 VPS13B VPS13C VPS13D VPS36 VPS4B VPS50 VPS54 VTI1A VWF WAC WASF2 WASF3 WASL WDFY3 WDR33 WDR7 WDR82 WNK1 WSB1 WTAP WTIP WWC2 WWC3 WWOX WWP1 WWTR1 XBP1 XIRP2 XPOT XYLT1 YAP1 YBX3 YES1 YIPF4 YTHDC1 YWHAB YWHAE YWHAQ YY1 ZBTB16 ZBTB20 ZBTB38 ZBTB44 ZBTB7C ZC3H13 ZC3HAV1 ZCCHC2 ZCCHC7 ZDHHC14 ZDHHC20 ZEB1 ZFAND3 ZFAND5 ZFAND6 ZFHX4 ZFP36L1 ZFP36L2 ZFP91 ZFPM2 ZHX2 ZHX3 ZMIZ1 ZMYM2 ZMYM4 ZMYND11 ZMYND8 ZNF106 ZNF148 ZNF280D ZNF366 ZNF385D ZNF395 ZNF462 ZNF521 ZNF532 ZNF609 ZNF638 ZNF644 ZNF654 ZNF664 ZNF704 ZNFX1 ZSWIM6 ZYG11B ZZZ3
Column: 12864_2025_12251_MOESM2_ESM.xlsx-Table_S11-Unnamed_7

Genes (79): ALDH16A1 ALDH1L2 AMPD1 ANTXR2 ARG2 ARHGAP18 ARHGAP29 ARL15 ATF6 BICRAL CAMK2D CAV1 CCDC88A CCSER1 CLIC4 CPM CXCL12 DACH1 DAPK1 DDX5 DLC1 DNAH11 DNAJB1 DNAJB4 FKBP5 FRAS1 FSTL5 GAB1 GADL1 GASK1B HDAC9 HERC6 HIF1A HSP90AA1 HSPA8 HYCC1 IARS1 IFI6 ITGA1 ITM2A JUN KDR KPNA4 LPL LRBA LYST ME1 MLLT3 MSRB3 MT-CO2 MYBPC1 OGT PCDH9 PDE4D PDE4DIP PDLIM3 PKP4 PLXDC2 PPIP5K2 PRKD3 PSAT1 PTPRD RAPGEF2 RASGRP3 RNF130 RPL5 RSAD2 SLC4A4 SLC7A11 SPP1 SSBP2 ST7 ST8SIA4 TCF4 TGFBR2 TMEFF2 UNC45B VIM XPOT
Column: 12864_2025_12251_MOESM2_ESM.xlsx-Table_S14-Unnamed_7

Paper: PMC12619185 (part 2 of 3)
